Paper: PMC12024232
Source: Rummagene, which extracts columns of genes from supplementary tables. Genes are given as human symbols even where the study used another organism, and not in the table's order.

Column: v1.xml-Table_3-Gene
Genes (8): ANKRD36C, CEP290, CHST15, FAM151B, GPCPD1, MROH9, MUC3A, PRICKLE3
